Source: Rummagene, which extracts columns of genes from supplementary tables. Genes are given as human symbols even where the study used another organism, and not in the table's order.

Genes (20): ATF4, BACH2, BCL6B, CEBPA, CEBPB, CEBPE, ELF5, IRF9, JUN, LHX6, NR1H4, OLIG1, OLIG2, PAX7, SPI1, SPIC, TEAD1, TEAD2, VENTX, ZNF410
Column: 41598_2020_76574_MOESM4_ESM.xlsx-27_up_TF_motifs-TFs
Caption: and 10 less active motifs in the AS_PBMC data (Fig. 2b and Supplementary Spreadsheets **S2**)  Supplementary information

Genes (8): CREB1, CREB3, ELK4, HMBOX1, REL, RELA, TBXT, ZNF740
Column: 41598_2020_76574_MOESM4_ESM.xlsx-10_down_TF_motifs-TFs
Caption: and 10 less active motifs in the AS_PBMC data (Fig. 2b and Supplementary Spreadsheets **S2**)  Supplementary information

Genes (406): ALX3, ASCL1, ATF4, ATF7, BACH2, BARHL2, BARX1, BATF3, BCL6B, BHLHE22, BHLHE23, BHLHE40, BHLHE41, BSX, CDX1, CDX2, CEBPA, CEBPB, CEBPD, CEBPE, CEBPG, CENPB, CLOCK, CREB1, CREB3, CREB3L1, CTCF, CTCFL, CUX1, CUX2, DBP, DLX6, DMRT3, DUX4, DUXA, E2F1, E2F2, E2F3, E2F4, E2F6, E2F7, E2F8, EBF1, EGR1, EGR2, EGR3, EGR4, EHF, ELF1, ELF3, ELF4, ELF5, ELK1, ELK3, ELK4, EMX1, EMX2, EN1, EN2, EOMES, ERF, ERG, ESR1, ESR2, ESRRB, ESX1, ETS1, ETV1, ETV2, ETV3, ETV4, ETV5, ETV6, EVX1, EVX2, FEV, FIGLA, FLI1, FOS, FOSL1, FOSL2, FOXA1, FOXB1, FOXC1, FOXC2, FOXD1, FOXD2, FOXF2, FOXG1, FOXH1, FOXI1, FOXK1, FOXK2, FOXL1, FOXO3, FOXO4, FOXO6, FOXP1, FOXP2, FOXP3, GATA2, GATA3, GATA5, GATA6, GBX1, GBX2, GCM1, GCM2, GLI2, GLIS1, GLIS2, GLIS3, GMEB2, GRHL1, GRHL2, GSC, GSC2, GSX1, GSX2, HES5, HES7, HESX1, HEY1, HEY2, HIC2, HIF1A, HINFP, HLF, HLTF, HMBOX1, HNF1A, HNF1B, HNF4G, HOXA10, HOXA13, HOXA2, HOXA5, HOXB13, HOXB2, HOXB3, HOXC10, HOXC11, HOXC12, HOXC13, HOXD11, HOXD12, HOXD13, HSF1, HSF2, HSF4, ID4, INSM1, IRF1, IRF2, IRF3, IRF4, IRF5, IRF7, IRF8, IRF9, ISL2, ISX, JDP2, JUN, JUNB, JUND, KLF13, KLF14, KLF16, KLF4, KLF5, KLF9, LBX1, LBX2, LEF1, LHX2, LHX6, LHX9, LIN54, LMX1A, LMX1B, MAFF, MAFG, MAFK, MAX, MEF2A, MEF2B, MEF2C, MEF2D, MEIS1, MEIS2, MEIS3, MEOX1, MEOX2, MGA, MITF, MIXL1, MLX, MLXIPL, MNT, MNX1, MSC, MSX1, MSX2, MTF1, MXI1, MYB, MYBL1, MYBL2, MYC, MYCN, MYF6, MZF1, NEUROD1, NEUROD2, NEUROG2, NFAT5, NFATC1, NFATC2, NFATC3, NFE2, NFIA, NFIC, NFIL3, NFIX, NFKB1, NFKB2, NFYA, NFYB, NHLH1, NKX2-3, NKX2-8, NKX3-2, NKX6-1, NKX6-2, NOTO, NR1H4, NR2C2, NR2F1, NR2F2, NR3C1, NR3C2, NR4A1, NR4A2, NRF1, NRL, OLIG1, OLIG2, OLIG3, ONECUT1, ONECUT2, ONECUT3, OTX1, OTX2, PAX1, PAX3, PAX4, PAX5, PAX7, PAX9, PBX1, PBX2, PBX3, PDX1, PHOX2A, PITX3, PKNOX1, PKNOX2, PLAG1, POU1F1, POU2F1, POU2F2, POU3F1, POU3F2, POU3F3, POU3F4, POU4F1, POU4F2, POU4F3, POU5F1, POU5F1B, POU6F1, POU6F2, PPARG, PRDM1, PROP1, PROX1, PRRX1, RARA, RAX, RAX2, RBPJ, REL, RELA, RELB, REST, RFX2, RFX3, RFX4, RFX5, RHOXF1, RORA, RORB, RORC, RREB1, RUNX1, RUNX2, RUNX3, RXRB, RXRG, SCRT1, SCRT2, SHOX, SIX1, SIX2, SMAD3, SNAI2, SOX10, SOX13, SOX15, SOX21, SOX4, SOX8, SOX9, SP1, SP2, SP3, SP4, SP8, SPDEF, SPI1, SPIB, SPIC, SREBF1, SREBF2, SRF, SRY, STAT1, STAT3, TBP, TBR1, TBX1, TBX15, TBX19, TBX2, TBX20, TBX21, TBX4, TBX5, TBXT, TCF3, TCF4, TCF7L1, TCF7L2, TEAD1, TEAD2, TEAD3, TEAD4, TEF, TFAP2A, TFAP2B, TFAP2C, TFAP4, TFCP2, TFDP1, TFE3, TFEB, TFEC, TGIF1, TGIF2, THAP1, TP53, TP63, TP73, TWIST1, UNCX, USF1, USF2, VAX1, VAX2, VDR, VENTX, VSX1, VSX2, XBP1, YY1, YY2, ZBED1, ZBTB18, ZBTB33, ZBTB7A, ZBTB7B, ZBTB7C, ZEB1, ZIC1, ZIC3, ZIC4, ZNF143, ZNF24, ZNF263, ZNF282, ZNF354C, ZNF384, ZNF410, ZNF740, ZSCAN4
Column: 41598_2020_76574_MOESM3_ESM.xlsx-All_TF_motifs-TFs
Caption: cells, which was consistent with data from a previous publication8 (Fig. 1e, Supplementary Table **S1**)  Supplementary information

Paper: PMC7655814
